Gene lists read by software from the paper's tables and supplementary files (Rummagene). Names were converted to human gene symbols, whatever the organism studied; row order is not kept.

Genes (667): NSF PRKAB1 F8 TMED2 HPX GGA2 CYTH4 PACSIN3 COG2 GOLGA1 KIF3B RAB11B SAA1 GJD4 ARFIP2 CLTB RAB33A COPZ1 TUBA4B RAB7A KIF22 COLEC11 CHMP4B ARF1 VTI1A ACTG1 SNAP91 KIF1B LMAN2 MON1A KIF4A COPB1 CD59 KIFC2 SPTBN5 AP2M1 EXOC5 SURF4 TBC1D4 MAN1A2 GDI2 RAB8B CENPE AP1M1 KIF2A STX4 NAA38 AKT2 CPD UBQLN1 BLOC1S1 KIF26A TRAPPC6A RALGAPB SLC2A8 DENND6B UBB TUBA3C MAN1C1 ITSN1 CCZ1B TBC1D20 KIF18A LMAN1L CD4 COL4A2 RABGEF1 UBAP1 COG3 KIF1C RAB27B SEC23IP DENND1A ASPSCR1 SLC2A4 RAB10 HIP1 COG1 SNAPIN AKT3 KIF15 HBA2 AP4B1 GJA8 TSC1 RPS27A ALPP VAMP7 KIF3C COLEC12 MYO5A TRAPPC9 TRAPPC12 DNM3 CHMP2B RABEP1 STX5 RAB3GAP2 CHM SNAP23 COPS2 MIA2 SCARB2 SEC24C SYT11 RIC1 RAB4A TGFA VPS53 TUBB2A CUX1 MCFD2 ARPC4 BET1L MAN1A1 COG4 STX10 APOA1 EXOC7 RAB3GAP1 SAR1B TBC1D10B LDLR RABGAP1 MVB12B RAB13 AP2S1 RABEPK LRP2 GGA3 HSP90B1 VPS51 KLC3 ACTR2 TRAPPC13 GORASP1 ACTR1A GJD3 UBA52 FCHO2 YWHAB RAB21 CLTC KIF12 HBA1 CHMP2A TRAPPC6B AAK1 VPS36 SYNJ2 COL7A1 GABARAP RAB9A MYO6 FNBP1L GOSR1 TOR1A RAB6A COPB2 RAB6B COPE MON1B DCTN2 CCZ1 FNBP1 PPP6C HPS4 HP RHOQ ANK3 EXOC1 WNT5A CHMP7 SEC16B PAFAH1B3 PAFAH1B2 DYNC1LI1 AP2B1 RAB5C CD36 SH3D19 SPTBN1 CHMP5 SH3KBP1 TRAPPC8 KIF20A VPS4A VPS28 SEC24D TFRC TBC1D24 EPN2 RAB3A AP1S1 ARRB2 M6PR ARFRP1 RAB1B YWHAZ SNX5 CAPZA3 CLINT1 CHMP4C RAB1A PRKAA2 VAMP8 CAPZA1 HYOU1 SGIP1 FOLR1 ANKRD27 CD3G TXNDC5 NEDD8 AGPAT3 DENND4C SEC16A EPS15L1 USO1 DYNC1LI2 SCGB3A2 TMED7 SPTBN4 GRK3 GOLIM4 NAPA SFN DENND4A RAB43 FTH1 PIK3C2A COPS7A BLOC1S3 TUBA1B MYO1C DYNLL2 TBC1D8B COPG1 SPARC EXOC6 AP1G1 AP1M2 CBL CLVS1 KDELR3 GBF1 SYT9 APP DENND5A NBAS CTTN ARL1 PRKAB2 DENND2D RAB18 NAPB MARCO OCRL SPTA1 PRKAG2 AP2A1 SPTB KIF9 TBC1D25 SNX18 COL1A1 ACTR3 KIF23 TBC1D17 ALB SBF2 RAB12 RAB36 CNIH2 LMAN2L SCOC MYH9 TBC1D10A PACSIN1 TUBB1 GCC2 TUBA8 GJD2 EXOC4 ZW10 HSP90AA1 DENND2A SPTAN1 PAFAH1B1 APOE TUBB3 LRP1 EREG SEC31A COPS7B BICD1 TRAPPC10 KIF4B AP1G2 GRK2 YWHAH KIF5B ARF5 SYT2 PLA2G4A MASP1 ANK1 GJB3 CHRM2 RAB39A RACGAP1 VPS52 KIF21A KDELR2 FTL TBC1D3 EPGN RAB9B SERPINA1 GOLGA5 KIF5A TUBB4A CTSZ GJA1 STXBP3 SYT8 USE1 HGS RAB30 RGP1 TUBB2B ARPC2 AP4M1 VPS45 NECAP2 DNM2 TRAPPC1 HSPA8 GAK TBC1D2 DAB2 GJA3 CYTH3 RAB5B TBC1D13 STX6 COPS3 DENND3 EXOC2 APOL1 UBQLN2 PLIN3 HIP1R KIF11 F5 TUBB8 BLOC1S6 ACTB VPS37D YWHAG COPS6 TOR1B NAPG DVL2 GJB1 GNS COG6 KIF25 RAB3IP RAB7B KIF13B RAB27A VAMP3 KIF20B CTSC MVB12A COL3A1 STX17 BLOC1S4 IL7R GJB5 COPS8 UBC KIF2C MSR1 DYNC1H1 RHOBTB3 CNIH3 ARFGAP3 YKT6 DENND2C OPTN GJC2 RAB38 TUBB4B AKT1 VTA1 EGFR GJA5 STAB2 AP3S1 AGFG1 SEC22C STX18 GRIA1 KLC1 KIFC1 VPS4B PREB GALNT2 RAB33B COPZ2 TACR1 KLC2 VPS25 TBC1D14 PICALM IGF2R TPD52L1 RINT1 DNM1 KIF18B STAM2 SNX9 ARRB1 DCTN1 RAB11A TJP1 STAM RIN3 SYT1 RAB31 DNASE2 ANKRD28 NAA30 TBC1D15 GCC1 RAB41 TRAPPC2L CNIH1 ULK1 DENND1C MADD ARF3 HBB ARF4 SNX2 BICD2 GALNT1 USP6NL AVPR2 GABARAPL2 KIF21B RIN1 KIF26B JCHAIN AREG KDELR1 RAC1 TUBB8B SPTBN2 SEC22A PACSIN2 CHMP4A DENND5B SH3GL2 ACTR10 DCTN5 RAB32 TRIP10 CD163 COL4A1 AP4S1 TUBA3E EGF ARF6 GJA10 EXOC3 EXOC8 GJC1 NECAP1 RAB3IL1 ANK2 TRIP11 CYTH2 DENND4B TMED10 GJA4 COG7 TUBA3D MAP1LC3B ITSN2 WASL ARCN1 SBF1 LMAN1 TRAPPC2 DYNC1I1 ARFGAP2 DTNBP1 COG5 RAB5A TPD52 VPS37A TSC2 AGTR1 RINL AP1S2 LNPEP CYTH1 KIF1A DENND2B DYNC1I2 RALGAPA2 SCFD1 SEC23A ARPC1A SEC24A RAB14 KIF6 AMPH PPP6R3 RAB39B PRKAG3 VPS54 TRAPPC11 C2CD5 GAPVD1 YWHAE COPA TFG DYNLL1 GPS1 TRAPPC5 TRAPPC3 TUBA4A GGA1 PLA2G6 PUM1 KLC4 RALA ARFGAP1 GOLGA4 CHMP3 HPS1 CALM1 BET1 COPG2 KIFAP3 FCHO1 DCTN4 YIPF6 GJB7 CAPZB AMBP NAA35 SYNJ1 GOLGB1 TSG101 MAN2A1 MAN2A2 INS DNAJC6 AVP SNF8 SLC18A3 ALS2 KIF16B CSNK1D VAMP2 HBEGF TGOLN2 TUBAL3 SYS1 CALR GJB2 BTC RAB35 SH3GL1 VPS37C TBC1D16 FZD4 COPS5 COG8 VPS37B TBC1D10C ADRB2 CLVS2 AP4E1 TMED9 CHML GJB6 LDLRAP1 STX16 STON2 HSPH1 GOLGA2 GJB4 DCTN3 COL1A2 DENND6A EPS15 HPR CHMP6 TF TUBB6 SORT1 COPS4 MIA3 SEC24B KIF3A ARPC3 RAB8A SCARB1 KIF19 KIF2B CD3D STAB1 RIN2 GRB2 PIP5K1C SCARF1 REPS1 AP2A2 APOB YWHAQ TUBA1A STON1 CAPZA2 TMED3 TMEM115 AP1S3 BIN1 KIF27 AP1B1 CFTR CLTCL1 ALS2CL REPS2 ACBD3 SNAP29 KIAA0319 PRKAG1 PPP6R1 SRC BNIP1 ARPC5 SEC13 AP3B1 TRAPPC4 SYTL1 GDI1 DCTN6 SH3GL3 EPN1 DENND1B TMF1 GOSR2 TBC1D1 GJA9 SCARA5 SEC22B VAMP4 TUBA1C SSC5D CLTA CD55
Column: Table_2.xlsx-Sheet1-Original
Caption: Vesicle-mediated transport-related genes  Click here for additional data file

Genes (668): UBB SPTA1 GRK3 DENND1B RAB4A USO1 SGIP1 TFRC ITSN1 RAB18 KIF20A TBC1D10B TUBA4A DENND5B DNASE2 GRB2 UBC KLC4 MCFD2 PAFAH1B1 DENND1C ASPSCR1 ARF4 AP1M2 KIF18A GJA5 DNM2 MVB12B HYOU1 PLIN3 RALGAPB TUBB2B SNX5 GABARAP CHMP4B TBC1D24 KIAA0319 CD4 ARF3 CNIH1 COG3 YKT6 COPS7B EPN1 TRAPPC9 GJA1 CCZ1B CALR SEC22B NAPB SORT1 PACSIN2 SEC22A CHRM2 ANK2 TRAPPC2 ACTR3 SYT2 RAB3IP MAN1C1 ARFRP1 VPS37A LDLR SEC24B BLOC1S6 KIFC2 KIF1B AP3S1 DCTN5 SEC24A TBC1D7 DENND6B KIF5A TBC1D16 REPS1 SYNJ1 LMAN1 TPD52L1 MYO1C F8 COPB2 TXNDC5 RIN3 SPTBN5 INS TRIP11 ALB BICD2 PRKAG1 COG7 HBA1 RACGAP1 DYNC1LI1 VAMP7 VAMP2 GJC1 KIF18B KIF2A VPS4A VPS4B CBL ALS2CL RABGAP1 MAN2A2 EPS15 DENND2D CYTH1 PACSIN3 SNX9 COG8 MYO6 TGOLN2 AP1G1 TF ACBD3 LMAN2 SLC2A4 TUBA4B SH3KBP1 TMED3 RAB9A TFG RIC1 EXOC5 TOR1A COPG2 KIF19 KIF20B GOLIM4 PAFAH1B2 GNS HP WASL PRKAG2 RIN2 TJP1 PIK3C2A KIF15 RINL ARF6 HGS TUBA8 SNX2 RAB32 REPS2 KDELR1 VPS37B CHM ARFGAP3 SNAPIN NAPA AP2B1 STON2 SCARB2 KIF23 HBEGF COL3A1 ZW10 VPS36 DYNC1H1 DCTN1 ARPC1A CNIH2 IGF2R SCGB3A2 UBAP1 PRKAB1 KIF25 VTI1A KIF21B MIA3 CTTN RAB3A RAB8B TOR1B CD36 SCARA5 RABEP1 HIP1R RAB5B RAC1 COPA CD3G AGPAT3 RAB41 SH3GL2 TRAPPC12 IL7R SCOC EXOC3 GOLGB1 KIF1A MIA2 ALPP EXOC4 STX17 COPS4 YWHAH KDELR2 PPP6R3 NECAP1 TUBAL3 RABEPK GJA8 RAB21 ADRB2 GOLGA4 ANK1 LRP2 AREG STX16 AP1S2 SH3GL3 TMED7 RAB38 RAB3GAP1 CLTCL1 KDELR3 YWHAB RAB39B KIF2B KIF26B C2CD5 GPS1 SRC DENND4A CD163 CHMP4C CD59 FCHO2 AGFG1 VTA1 SNAP29 RAB9B PIP5K1C MAN1A1 GJB5 TMED2 ACTR1A KIF27 RALA BLOC1S3 COL4A1 STAB2 SBF2 TUBB4B PLA2G4A COL7A1 DYNC1I1 CPD CUX1 KIF2C STAM RAB6A TSG101 RAB39A KIFAP3 CTSZ AAK1 PREB COG6 TRAPPC13 GRIA1 COLEC11 GBF1 WNT5A COPB1 TUBA3C BLOC1S4 VAMP3 STAB1 DCTN3 SH3D19 STX4 ARL1 HSP90B1 AP4M1 SEC23IP VAMP8 CLVS2 KLC3 AP2S1 ITSN2 DYNLL1 TBC1D14 GGA3 HIP1 CAPZB YWHAQ GABARAPL2 CLTB M6PR TUBA3D GCC2 RAB31 SH3GL1 FTL MAN1A2 BLOC1S1 ARPC3 CHMP4A RAB43 MYO5A LNPEP BICD1 EXOC8 BET1L AP4S1 VPS52 CHML AP4E1 DAB2 NSF DYNC1I2 ARFGAP1 KIF12 GOSR2 KLC1 TUBB3 UBQLN2 YIPF6 DENND2C HSPH1 SPTBN2 CHMP5 SEC23A SPTBN4 COPE AP2M1 STON1 PAFAH1B3 COG1 TRAPPC6B BTC DENND3 DVL2 GJB6 RAB33B AMPH ACTG1 EXOC1 VPS28 PUM1 SCARB1 COPS2 SCARF1 GJA3 TSC1 BET1 EREG GOLGA2 CTSC NBAS KIFC1 TRIP10 DCTN2 TRAPPC8 VPS54 RAB3IL1 DENND4C KIF13B DNM3 GRK2 PLA2G6 CAPZA3 APOL1 TUBA1B CYTH3 HSPA8 TUBA1A FOLR1 COPS3 DENND5A CD55 OPTN ACTR2 TBC1D15 MSR1 RAB35 AP4B1 GAPVD1 TMED10 SNAP91 DCTN4 RINT1 COL1A2 VAMP4 NEDD8 SYT11 SNX18 AP1B1 STX10 MYH9 ARRB1 CNIH3 SPTAN1 SYNJ2 RAB5A RAB7B HPS4 ULK1 AP3B1 RAB8A TBC1D17 TBC1D3 VPS37C TRAPPC6A ACTR10 AP2A1 DCTN6 SPTBN1 DENND6A ANKRD27 ARPC4 AVPR2 YWHAE SEC13 NAA35 ARF5 TMEM115 GOLGA1 CHMP3 RAB36 AMBP EXOC7 EXOC2 SEC24C MON1B EPS15L1 SEC31A BIN1 STX5 RAB13 DTNBP1 AP1G2 APOA1 CHMP2A DNM1 PRKAA2 AP1S3 EPGN GJD3 TBC1D20 DNAJC6 TUBB6 RHOBTB3 APP EXOC6 HSP90AA1 GJB1 GDI1 TPD52 KIF5B VPS45 SBF1 GJB4 EGF KIF11 DENND2B AKT2 BNIP1 SEC16A SYT8 RAB3GAP2 RAB27A COPG1 ARF1 NAPG RALGAPA2 FTH1 FNBP1 CENPE TRAPPC11 COLEC12 TUBB4A UBQLN1 SURF4 MAN2A1 MARCO TBC1D10A YWHAG GORASP1 CALM1 TBC1D10C KIF6 AKT3 KIF4B COPS5 TRAPPC4 COL1A1 RAB7A GJA10 CCZ1 TRAPPC2L RAB33A RAB30 RPS27A RIN1 ARFGAP2 CHMP2B RABGEF1 CLVS1 AP2A2 EPN2 GOSR1 SPARC TRAPPC1 STXBP3 CYTH4 CSNK1D KIF3C TRAPPC10 KIF26A KIF22 NECAP2 TUBB8 RAB12 DYNC1LI2 SEC24D SYT9 EGFR GJD2 AGTR1 GOLGA5 RAB6B SLC18A3 AVP AP1S1 GCC1 ARRB2 GJB7 NAA38 VPS37D JCHAIN MASP1 STAM2 TMED9 SFN PACSIN1 TSC2 CLINT1 GGA1 GGA2 SNF8 CHMP7 LRP1 GJB3 ALS2 SPTB FCHO1 DENND4B MADD OCRL COPS6 GJC2 MVB12A RGP1 APOE TBC1D13 HPS1 VPS53 CAPZA2 ARCN1 PRKAB2 PPP6R1 KIF9 ARPC2 RAB10 GALNT1 NAA30 SAA1 KIF1C KLC2 HPX KIF4A COG5 FNBP1L DENND1A KIF16B COL4A2 ANKRD28 RAB1B TUBA1C AKT1 YWHAZ COPS8 SCFD1 CFTR RHOQ LMAN2L PPP6C KIF21A AP1M1 CAPZA1 APOB FZD4 PRKAG3 CLTA TBC1D1 USE1 KIF3B F5 RAB1A RAB11A TUBA3E SYT1 RAB14 SLC2A8 COG2 ACTB DYNLL2 CYTH2 SERPINA1 VPS25 STX18 TMF1 KIF3A TUBB1 TBC1D4 GALNT2 GJA4 HBA2 RAB27B SNAP23 GJD4 COPZ1 SYTL1 TBC1D2 TRAPPC3 GJA9 GJB2 CD3D CLTC SYS1 TBC1D8B TUBB2A USP6NL DENND2A RAB11B ARPC5 VPS51 TACR1 CHMP6 LDLRAP1 HPR TRAPPC5 COG4 ANK3 COPS7A SEC16B SEC22C GDI2 GAK SSC5D MAP1LC3B RAB5C COPZ2 SAR1B HBB UBA52 STX6 TBC1D25 PICALM LMAN1L ARFIP2 TUBB8B MON1A TGFA
Column: Table_2.xlsx-Sheet1-Gene
Caption: Vesicle-mediated transport-related genes  Click here for additional data file

Paper: PMC9745133
